Paper: PMC11296306
Source: Rummagene, which extracts columns of genes from supplementary tables. Genes are given as human symbols even where the study used another organism, and not in the table's order.

Column: SRT-30-e13900-s002.xlsx-FindMarkers_deg_T-ID
Genes (225): CXCR3, LITAF, SEPTIN9, RPL39, UBB, IFI6, RPL35A, DMKN, MAF, BRD1, RPL35, KRT5, RPL13, IRF7, ISG15, RPL24, PPP1R15A, PTP4A1, RPL22, MT2A, RPS23, RPL9, RPL38, ATP2B1, FOS, RAMAC, CD74, PFN1, FGFR1OP2, SEPTIN11, RPL36, RPL5, CRYBG1, PRXL2C, RPS4Y1, RPL36A, FAM107B, NUFIP2, RPS11, CXCL14, HINT1, HSPB1, GNA13, CYBA, PLAAT4, DDIT3, DDX21, YY1, LY6E, MICOS13, ISG20, RBIS, HLA-C, STK4, FXYD5, RESF1, MT-ATP6, RPS28, APOLD1, ETS1, CHD4, KRT1, TYRP1, RPS29, NIBAN1, AHNAK, KMT2A, HLA-E, CAST, MBNL1, ATP6V0C, RAN, CYTIP, LMO4, SFN, SEPTIN1, PTPRCAP, JUND, WDR26, SARAF, PSMB9, ARPC1B, PSME2, TAGAP, RPL15, RPL18, RPS27A, S100B, RPS24, IFI27, RPL10, RBM27, HLA-DQA2, MARCKSL1, BCL11B, ARL4C, PLCG2, MIDN, YWHAZ, SEPTIN7, RPS16, CORO1A, HSPA1A, KLF2, HNRNPA1, CITED2, SRSF5, MT1X, RPS27, RAB8B, SLAMF1, KLRK1, RPL34, VIM, SEPTIN2, KRT14, ACTN4, IFITM3, NACA, RPS8, NFE2L2, KLRB1, MT-ND3, SMAP2, HLA-A, CD3E, ZFP36, GSTK1, RPL26, CRYAB, NEU1, NKG7, PTPRC, MX1, RPL37, IRF2BP2, IGFBP7, LCP1, CST7, GET3, TLE5, CCL4, SLC2A3, SHFL, DSP, ALDOA, MT1F, DCD, FKBP2, BCL7B, ANKRD37, RPL41, TRAPPC5, FAM174C, B2M, RPS9, ANKRD28, UBC, S100A10, RPSA, MSL1, MLANA, HIPK1, RPL29, RPL37A, SCO2, BIRC3, CIAO2B, RPS3A, MT1E, TSC22D3, MT-CO3, RO60, TOMM6, RUNX3, ATXN7, AHR, RPS12, RPS26, RPL32, CD7, DUSP1, ACTB, LAG3, LPAR6, DNAJB1, KRT10, KRTDAP, EIF4A1, MICOS10, RPS14, S100A6, IFITM1, CCR7, IFI44L, CIAO2A, LGALS1, DDX39B, RPS21, RNASEK, BSG, H3-3B, SPTY2D1, PSME1, RPL11, SERTAD1, JUN, CCL5, DNAJA1, MT-CYB, CLEC2B, RPL7A, PLK3, RPL17, LSP1, UBA52, RPS7, HSPA8, EEF1G, PMEL, SEPTIN6, TPT1, CHD2, LY6D, RPL30
